Paper: PMC7002359
Gene lists read by software from the paper's tables and supplementary files (Rummagene). Names were converted to human gene symbols, whatever the organism studied; row order is not kept.

Column: fimmu-10-03062.nxml--Gene
Caption: phosphoribosyltransferase, HPRT1 were selected and measured by quantitative PCR. Primers spanning the exon–exon junctions (**Table 2**)  List of primer sequences used for quantitative PCR (qPCR)HPRT1MYD88LBPIL8C3MPOTLR4HIF1AOCLNCASP3VEGFOLFM4
Genes (12): MPO MYD88 LBP OLFM4 TLR4 CXCL8 HPRT1 C3 VEGFA OCLN CASP3 HIF1A
